Gene lists read by software from the paper's tables and supplementary files (Rummagene). Names were converted to human gene symbols, whatever the organism studied; row order is not kept.

Genes (2018): ARHGAP23 DRAXIN ANKRD37 AMOTL1 RPL27A G0S2 TBC1D19 KCTD5 RNFT1 MAP1LC3A NRP1 AK7 ZNF783 LRRC17 PRELP AP2B1 DCAKD PCSK1 SMIM14 TP53INP2 CERCAM PRELID3A MAP3K12 MIMS2 SLC2A8 RNF121 KLF6 JAM2 ZFPL1 RAPGEF2 GSDME DESI2 ICAM3 PCSK7 RBM24 PRKCA IGF2R RNF19B PINK1 HS6ST2 FADS3 ZNF555 GYG1 S100A3 SIK1 TBCK STX7 IFITM1 PCTP TM9SF1 SGMS2 ADGRL2 CYP2U1 EPHX4 NR2C1 PLCD1 SMURF2 DKK3 REEP1 PARP10 DNAJC3 GBP1 MAFF ADGRG6 MARCKS ALG13 L1CAM RCAN3 ARPC1B TACC2 LIN37 TRAM2 HPCAL1 SLC35A2 MTHFS PLCD3 UBE2Q1 EMP2 BICD1 PIGT PRSS36 CFAP70 APBB1 ATG7 ATOSA FZD5 NUMB ZNF789 NEXN SPEN TMEM174 PGM3 HTRA1 LTBP2 SPARC CPE NUB1 KCTD15 SYT11 PRDM11 SLC30A4 BMAL2 IDUA ARGLU1 STK32B NINJ1 CD109 EFHD2 PTPMT1 PAG1 PTGR1 ANKRD12 PPP1R3C ZNF827 SOD2 LRP11 MSL3 HOOK3 MITF AP1M2 PID1 COL2A1 ANKRD50 PLEK2 ZMYM5 CILK1 FAM114A1 LYSMD4 TCEAL3 GLMP SERPINA3 GABPB1 RAB12 SGMS1 COL3A1 RAB11FIP5 ZDHHC2 RIT1 CBR3 KRT7 LSP1 ELAVL3 ESYT2 IL4R CRACD SHISA2 MAPKAPK2 TMEM39A C14orf132 TM4SF1 SPOCD1 NTM LIPA DIDO1 SIM2 GART RPS15 CDRT4 ARMCX1 XRN1 RNPEPL1 PDLIM3 UGGT2 HSPB8 EHD1 HSPA6 KRT82 PIP4K2B OAS1 CDC42 NID2 SPPL2B STRADB PTPN21 STK39 ZFYVE9 BNC2 SRGAP2C MAP3K5 ATL3 SEC63 SEMA6D MELTF LGMN TEAD3 SGSH SBF2 SLC5A3 S100A6 DLG5 BACE1 CTNNBIP1 SLC25A1 TAP2 TIMP2 HACE1 VPS13A ATG4B HABP4 PACSIN3 RNASET2 CHST7 PTX3 GASK1B PRNP RUSC2 PGF SPARCL1 ARL4C DNAJC4 SYTL2 SLC37A1 NKAIN1 UBASH3B TRNP1 RHOBTB1 ZBTB4 VTI1A CCNY IKBKE POP4 SLC22A4 NPEPPS MFSD1 SOD3 ENDOD1 ALCAM PTGES RAC3 BEND7 AP5Z1 PDLIM1 SEC23B CARD16 FSTL1 SPON2 DSP TNKS2 JAG1 FNDC3B PCDH7 STARD10 TFAP4 BCAR1 TOR2A GAS6 CLDN11 ERP44 S100A2 TPCN2 FCRLB FAM199X TRAF5 SH3GLB1 CD58 MARCHF4 FXYD6 FGFBP2 ARFGAP1 TRIL NEFM SMOC2 GPM6B RAB4B SEC14L2 ATF6B MCAM GGT1 REEP3 ULBP2 MTCL1 IGFBP3 IRF9 ZNF324 DUSP18 PEG10 IL6R CKB PGPEP1 BIN1 MAP2K3 ZFP1 HOMER3 MAPK13 SP140L CDC42EP1 BRAP ARHGEF17 TGFBR2 LYPD6B ZNF264 KLF11 RND3 TMF1 IL13RA1 MAN1A2 NOL3 PRICKLE2 SLC27A1 TFPI FGL2 MRC2 NAAA HLA-E MGAT2 OGFRL1 ACTG2 ZFAND2A AKT3 SPOCK1 ATP6V0D2 ANXA6 KIAA1549 CXCL2 NDP MICOS10 SLC35F5 CARD19 GPCPD1 PIGG PPIC ZC3HAV1 PER3 CNOT12 TAPBPL MXD1 SLC44A1 UGDH FHL2 SNX24 THBS3 MFSD12 IL11 MDK TUBGCP2 MEGF6 ZIC1 DIRAS1 CTSF SUOX LAMC1 PITPNM3 CELSR1 PBXIP1 MET SAMD5 SPTLC2 MTHFR ZDHHC18 TDO2 LMAN1 SLC2A4RG SNAI2 TRIOBP ZNF609 BMP1 SYDE2 COL5A3 DNER ADAM33 ADD3 SUMO1 ARHGAP24 HES4 PTGDS CLCN7 CLIP1 NDRG1 PYGO1 ARHGAP21 MYO1B FSTL3 ZFP36L2 ISLR PLAUR NPEPL1 SYTL4 APOBEC3F FGFR3 LMNA NQO1 DPP9 KLHL35 TECPR1 MEF2C PPP1R7 RBMS3 GALNT16 SWAP70 PTAFR RNF175 DIP2C IGFBP5 JUN TGFBR1 RASAL2 CCDC80 CD70 INPP1 RAD18 CFI PLAGL1 SPRY4 FRMD6 ZBTB1 TGM2 SCUBE3 TMED5 ST6GALNAC3 DNAJB9 ANPEP CXCL1 IRS1 ANKS1B KCNMA1 PROS1 ITGA4 LAPTM5 CD47 NGEF WNT5B PLPP1 ZNF93 IL15RA HINT3 DGCR8 SLC67A1 LARP1B ABCB9 PPP3CC PTPRU ZBED11 PPARA ZNRF2 NKX3-1 SNAPC4 PPP1R18 SIX1 PLCB1 TGFBI THBS2 NEDD9 NPM2 ACSL4 DRC8 PFKFB2 CKAP2L EML1 DPYSL3 COL6A2 FAAP100 UBN2 DPY19L4 PCNX1 C1orf21 RHBDD2 SRGAP1 SUSD5 QKI MSRB3 SNX8 ARMC9 ACSS3 KRCC1 RARS2 SEZ6L2 PLD3 PXN ROBO3 RUNX2 RGS3 ARHGAP29 ZEB1 CALD1 ABTB3 ATP8B1 HDAC5 SLC15A4 TANC2 UBE2L6 BICD2 PCSK1N MMP14 TRPC1 ITGB5 COG6 CHGB ZFP36 CYLD MYLK KLF2 SNX30 LGR4 DLX1 SYNE3 CHD2 NPHP4 DSEL SYNJ2 CAST CDKN1A PRCP CALCRL CAMK2D KIZ RSPO3 P2RX4 THBS1 SOCS3 GPR161 CDH13 ASPH RGS4 SPATS2L RAC2 DENND5B TSPAN4 PPM1L SLC10A4 ARRDC1 HLA-G SLC6A15 BCL3 CAPRIN2 MEX3C SELENOM CHST3 KCMF1 LRRC32 LGR5 ADAM19 DDX60 LNPEP ARAP3 LRRC8C TMEM62 SAMD9 LRRFIP1 DCBLD2 FUCA2 RHOC MYO9B SPIRE1 OAS3 IER3 SERPINE2 MVP C6orf47 ZNF25 CTSO SOCS1 FOXP4 SYNM BNIP3L S100A10 ITGBL1 CTBS PDLIM2 MFHAS1 PPP1R26 C2orf81 ATXN1 ZNF365 SNED1 BTRC ENG MYL4 NIBAN2 SESTD1 CDC42EP3 IRF2 RIPOR1 ELK4 SERPINB9 RAB7A DACT2 CD276 MMP2 SULF1 DKK1 ZNF77 NR4A2 BMPR1B SNCA ZBTB41 HDLBP VMP1 COL9A3 LRRC1 OTULIN NMT2 POLR1E RIN2 C12orf75 NCKAP5 KLF5 TRIO ANGPTL4 CHST2 PLEK MYBL1 UST ANXA4 RELT PCOLCE2 AK1 DNM2 IL17RD DNM1 DUSP4 TSPAN18 SLC66A3 FLT1 SIK2 SCN1B ABCA1 SOBP IFNAR1 NUAK1 ADCY9 FAP RAB23 COL6A3 SRGAP2 KITLG EIF5A2 NPPB ZDHHC24 PDCD4 GCNA HSP90B1 CNKSR3 ZBED3 LAMP2 MICB FGFR1 HOXC5 BOK BMPR2 PPP2R3A ARID5B LMO3 AMFR C1R MYOF FAM120B MICU3 TCF7L2 PMAIP1 PBLD AAMDC CRTAP MLKL INPP5A AOX1 SBNO2 COL9A2 AXL KRT80 ADORA1 CPPED1 PLEKHF1 PKD1 CYP27B1 BTN3A3 BMP5 SPTSSA IL17RA PHLDA1 DNAJA4 SIGLEC15 RPL28 NEFL PDLIM7 NTSR1 HLA-C PLXNC1 PTGR3 GNAO1 LOXL2 KDR DCHS1 TMEM158 RAB32 ILK GPC6 SELENOP COL5A1 RPL7 ADORA2B PDGFRA PSMB9 NECTIN3 JDP2 STK17B NRBP2 RRAS2 RUNX1 CSF1 IL6ST SPATA20 LUC7L3 ZNF251 SOAT1 OAT APP MED12L BLZF1 EIF1 PRSS23 FOXC2 MPDZ SCARB2 MAP3K3 TRIM3 IGFBP2 HIBADH RIOK3 TNFSF15 MAML2 PIP4P2 PHTF2 MXRA5 FMNL2 EVA1C TMC6 OSBPL1A NPAS2 GALNT6 NAA38 HENMT1 TSPYL2 THRAP3 MMP19 HOXB6 PCMTD1 OPTN TRIM62 STEAP3 CRABP2 IER5L MAMLD1 LGALS3BP GSPT1 DDX60L ACVR1 ATP10B PDGFA SLC35E1 GPC1 SLC35D1 VGLL3 C11orf68 BICC1 C6orf89 TNXB SPRY2 GAP43 EDNRB HSPB1 BTD PLAT EPS15L1 BCAP29 VSIG10 TMEM127 RETREG2 TIMP4 CALU HSPB3 FBXO44 B4GALNT1 TOLLIP CEACAM1 PRXL2C FBLN2 TLN2 DHRS7 IFT80 CDC42BPA CFAP263 CREB3 MACF1 MRTFA DGKQ SEC16B ULK2 DPYD XBP1 MED13L EDIL3 TNC ELF4 DDIT3 NEK1 PDXK CLN5 SKAP2 GSDMD DOCK9 ZNF669 FXYD5 DHX34 GNAZ SLC19A1 ADAM12 SPRED1 SLC25A37 ROBO2 ZMAT3 SEMA3C SMARCA2 SOCS2 GLRB SRC MAP4 ACTN1 METTL25 RELL1 RCE1 PRAMEF11 RSU1 SNX21 HSPG2 GIMAP2 SGCB NCBP1 ARHGEF11 SLC30A5 PLK2 NCS1 SCRG1 CPQ LRP10 UNC5C TOX ALPK2 COPZ2 CCNDBP1 FRMD8 HRH1 SLC9A8 PDIA3 IFI35 CRY2 ATP7B SATB2 TMEM9B CTSB LY6K ATRNL1 B4GALNT3 CDC42EP4 CD9 GRB10 IRAK2 IL13RA2 PIGN ADRB2 TNFAIP3 LIFR TCEA2 SLC26A6 ANKH CROT CAB39L IGFBPL1 TMEM53 TMEM263 PRKAR1B HLA-B WFDC8 POPDC1 GJA3 HOXB8 MOB3B SUSD1 SH3BP4 KRTAP10-11 FBN1 STX3 GM2A HEG1 DACT1 CD82 NTS NR3C2 HCFC2 STOML1 CRYL1 CAAP1 ZDHHC13 CPLANE1 CDC50A SHROOM2 GPT APOE CD163L1 WNK2 POSTN MGA LPCAT2 RNF150 ERICH1 STAC HYI TRIM47 SLC12A8 BCL9L FAT4 MORN1 GOLIM4 NDRG2 GNG2 OLFML2B ATP9B MICAL2 SH2D5 NCOA7 CRIP2 HIPK2 S100A13 EVA1A HNF1B RFFL KIAA1217 TOB2 PTPDC1 LPXN DNAAF9 HEY1 SDC1 MATN2 SEPTIN9 STIM1 RECK C9orf72 CMTM3 IFIT3 ST3GAL4 CLIC4 PFKFB4 KCNIP4 CLN8 GPX3 UNC5B RBMS2 C18orf54 SHFL CALHM2 TBC1D24 KANK1 WIPF2 CABYR TRAPPC11 MPPE1 SNX25 APBB2 PITPNM2 FOXC1 ARSB LRRC15 PLXND1 DAAM2 ZC3H12C GADD45B S1PR3 ARMCX2 LIMCH1 BBS12 ECPAS PHLDA2 MOB3C PVR GK3 COL4A1 ITPRIPL2 ALG1 RGS17 STARD9 PHYH AOPEP TADA2B RPS6KA2 HSPA5 RHOB ERO1A VAPB PCOLCE NUPR1 MXD3 RUFY3 COL1A2 ADM GNL3L CYB561D1 MAMDC2 AK2 DDAH2 PARD3 SHROOM3 ASCC3 ST3GAL3 OPCML FBXL18 EBF1 BDNF CYP1B1 PTGS2 GPR176 TMEM65 FAM110B HDAC7 HNRNPA0 DACH1 CREB3L1 AKAP12 CDC14B MYPN DYRK2 CAPN1 PBX3 PRAG1 RRBP1 JRKL PRL CSGALNACT2 DNAAF4 ITGA1 ADCK2 ZNF286A VPS13D NRIP1 CCNE2 PRPF40A KCNMB4 SPHK1 TNFRSF12A CORO2B RGMB PARVB BMAL1 COL18A1 GFPT2 FOSL2 RNF213 PTGER3 CCDC82 TMEM192 ITGA10 ZNF688 FAXC RASD2 AFAP1 DNAJB1 TPD52L1 COL12A1 ASAP3 FLII PDP1 COL7A1 STAM2 TRAK2 STON1 LPAR2 DERL2 TMTC1 AGFG2 MED6 SIL1 ATP2B4 PRRX2 CCHCR1 RNF135 CREBBP LOX AAK1 IGF1R MAPK11 MFAP4 GLIS3 REV3L MTSS1 GLT8D1 WIPF1 TMEM51 EEF2KMT PLCB4 NNMT TMEM120B RAB31 FLNC SMPDL3A TK2 TANK TBC1D22A F2RL1 BPNT2 IGFBP7 TSC22D1 GPRC5A NFE2L3 ATP6V0A1 SESN2 ABHD15 RMDN2 EPS8 ERO1B FLNB SEPTIN8 MLF1 P4HA3 EMILIN3 FLYWCH1 DAB2 CACNA1S PDZD2 SALL1 YIPF2 PFKFB3 ATP8B2 PRRX1 CPNE2 FBLN1 TANC1 SEMA4B MACO1 P4HB PPARD ANGPT1 HYCC1 BHLHE40 LAMA5 CHPF STAT2 MTSS2 SMIM7 ARHGEF2 BCL2L11 TPRG1L ZFHX4 VEGFC ESR1 INSIG1 CCNJL POU4F2 UFM1 CKAP4 IFITM3 LAMP1 CMTM8 THSD4 JAM3 SIPA1L2 MROH6 PRRC2B ZYX BGN NAV2 KIT TPM1 PARP12 TEP1 AK4 DACT3 SUCNR1 ALDH2 SLC44A5 PICALM KLK4 ACOX1 AP5S1 FILIP1L WWTR1 AGMAT PRPH2 ARL6IP5 RGS2 GMPPB MAP3K6 CTSD MICALL1 PLSCR3 PLXNA3 SVIL ARSD MMP24 NR2F1 EPB41L4B ELF1 ZNF853 CCNG2 CDV3 PARP14 GLIPR1 KRTAP4-7 KIFAP3 LAMA4 DNAJB2 WIPI1 CNDP2 FRMD3 OSBPL10 ST6GALNAC4 ABI3BP MYL5 YIPF4 TNIP2 STXBP1 DLK1 DOT1L RABGAP1L SSTR1 STOM LURAP1L TP53I3 MYL10 AADAT UBE2NL GOSR2 ZNF777 CCDC102A ERGIC1 TGFB2 SEC61A1 CFAP184 SPRYD7 ESM1 SH3KBP1 SLCO3A1 LACC1 DLC1 FAR2 MME CD44 GPER1 RTL8C PLEKHG3 TRPC4AP HDAC4 NID1 CAVIN1 PAX6 GSN KCTD3 AHNAK DOCK4 SAMD9L HOOK2 SPRY1 POM121L12 CHRNA9 MARK1 ICAM1 RARB AGAP3 OSBPL5 EGFR WAS AK5 NRCAM DMXL1 COTL1 PERP ZBTB46 MYLIP ATP2A2 SLC7A1 SCARF2 SMAGP HGSNAT MARK4 DDX59 MEGF10 ZFPM2 ZNF462 MICALL2 FUT8 BCL10 FBN2 SELPLG HHIPL2 NFKBIZ SLC4A7 UPP1 AHNAK2 TMED7 STK32C GAA NOTCH3 VDR RCAN1 PPP1R15A TIMP3 PLAC9 DEPDC7 APOBEC3B MFAP3 SYDE1 SNX14 LAMB2 SEPTIN11 CRIM1 FAM177A1 ADARB1 SUN1 ITM2B CCDC9B STK16 GIGYF1 COL5A2 IFFO1 HIVEP1 TPST1 CCNL2 LRIG3 COL4A2 PTPRO EFR3A PDE4DIP RHOQ BLVRA RNASE4 PHLDB2 ITPR2 ABCD1 UBE2QL1 CRIP1 CCN2 NGF S100A4 TXNRD2 FLCN SLC16A3 GET4 HLA-F HPS3 ZCCHC24 TCP11L1 PML CYB5R2 JAKMIP2 TNFAIP8 MORC4 MMP16 LZTS1 OSTF1 DPT ZC3H7B CACNG4 SCPEP1 TAF1C PDK1 SERTAD4 COL11A1 SNX29 PSMD9 ARSJ SRPX DUSP5 KDELR3 GNAI1 FGD2 MBNL1 MAPRE2 KLHL25 SORBS2 SAMTOR HDAC6 STC1 PTPRG SEMA3A EHBP1L1 PLXNA1 BST1 CCPG1 MT3 S100A16 SNX16 SEC24D TMEM25 RGS10 DCLK1 MMP3 ZDHHC9 NUCB2 LRP12 PTHLH TMTC4 PPP3R1 ZNF575 NIPSNAP3A AP3D1 LPL COL1A1 ANXA11 ACOT11 FER MARCHF3 SYNPO WDFY1 ATP10D ADAM15 CEACAM3 GBP3 RNF34 PYGL TRADD NFATC2 CAVIN3 RBCK1 CEP104 FRS3 DNAJC10 CYP27C1 STYX LYN PALLD HLCS CTNS TOB1 TNFRSF10D MOSMO OXTR DIS3 CA12 P4HA2 ETHE1 CPT1A PABIR1 RFLNB CCDC93 IL1B ARHGAP42 LIF ICOSLG ENC1 FZD6 ITGA6 DAPL1 ORAI2 PRKAG2 ZBTB38 WNK4 PMEPA1 KCNQ5 LYPD1 OAF ANTXR2 TFAP2A BBS7 EDNRA ZC2HC1A PABPN1 ARRB1 TAP1 TMEM67 OBSL1 TP53INP1 AACS CRYBG3 GRN THEM4 EIF4E3 IL17D PMP22 TNIP1 CACFD1 PAK1 PTPN18 EPHB2 NTN4 NAPB RAB3B TSC22D3 SLC35D2 TRAF3IP2 FCHO2 CCNYL1 CASK HIRA RAB15 TENT5A AQP1 CPT1C SLC24A1 SNAI1 LMCD1 GAL GRIN2C MYOZ3 LMO7 PDLIM4 TUBG2 SERPINE1 RIGI C11orf96 CABLES1 MCOLN3 ARHGEF28 RAB40B TXNL1 MYO6 ZHX3 CAPN5 GOLGA8H YIPF6 MGP PLOD2 STK10 ZSCAN30 PHACTR2 HMOX1 OLFML2A TCF3 DMPK PIP5K1A CRYAB RIN3 IGFBP4 LAYN GLIS1 RASSF1 TTLL10 SNX33 OSBPL6 FAM171B CEP89 FKBP10 WDR1 FBXO10 PIK3CD CAMK2N1 ZNF367 ORAI3 PSMB8 TLE2 COLEC12 DNAJC6 TFPI2 DNAJC5 HSPA4L RTN1 SDK2 ITGB8 A2M ETS1 RABL3 SDF2L1 HIP1 ZNF598 CASP10 USH1G LDLR GIMAP5 CYTH3 PACS2 PHF11 SLC39A6 USP53 HSPH1 GBE1 TDRD3 KLF7 COX4I1 TMEM200A PTPRJ FKBP11 SERPINB2 KREMEN1 DLGAP4 FAM168A DENND2B GALNT1 APOBEC3G ENTPD7 BCL2L1 N4BP1 SLC2A6 USP35 P3H4 CCSER2 RGS5 METRN RAI14 TEK GPD2 EDEM3 ZDHHC14 FN1 ZNF83 LGALS3 FOSL1 RPL37 CHPT1 MIDN ANGPTL2 C1QTNF3 BTN3A2 SLC1A1 ITFG1 SPATA7 SOX13 NES PLOD3 CREB3L2 SLC38A1 EMP1 FBLIM1 FOXO1 TCP11L2 KIAA1549L HSPA13 SERPINB6 SUCLG2 S100A11 IFITM2 TCF7L1 CEP68 SPSB3 CLDN14 COL8A1 FAM20C ZBTB10 MAP1B P3H3 HERPUD2 COBLL1 XYLT2 SYNE2 AMACR DOCK11 HERPUD1 SRPX2 DHRSX BMERB1 CARS1 KCNK3 NMT1 TCIRG1 LITAF FUBP1 ITPRID2 DRD5 GREM1 ADGRG2 AP1S2 ECSCR LPP PYGB TECPR2 SMAD7 CDK2AP2 FJX1 FAM135B RFTN1 SPTBN1 EML3 MRAP2 MED16 H2AJ HSD17B1 ASPHD1 SHISAL1 ATP11A PCGF5 ITGAV BRD10 LCAT EPAS1 ARHGAP5 NPIPB3 TPP1 ATP9A SH3RF3 MANBA HBEGF PNPLA8 GK EEIG2 PTN PLEC ADRA1D CXorf38 CARMIL1 GNS TSPAN10 PLEKHG4 PITPNC1 PLD5 SEC23A NEK7 DNAJB4 VPS53 CRELD2 ST6GALNAC6 FBXL5 CBLN2 MMP10 BNC1 CTSL IL1A CLDN15 NALF1 STC2 CYP4V2 GAL3ST4 CMPK2 NBL1 TMEM44 HERC1 PARVA NT5E SMTN FRMD4A TTLL7 GPRC5B RNF169 SLC41A1 FYN KLHL28 CLIP3 NAMPT PPFIBP1 TJP2 FMNL3 SHOX2 KCTD1 PPM1A BTBD9 TMEM45A GALNT14 SP100 CNN2 ASS1 CGA TARS3 SPP1 ZNF451 MAPK8IP3 PPP1R3B PARP9 POLD4 TMBIM1 IDH3G PAQR3 GAS7 NNT DNASE1 FAT3 SLC17A5 ERRFI1 OASL CDH2 CALCOCO2 IKBIP KLF4 FAM135A SH3D19 LRP3 PAPSS2 CEBPD DMD CD53 CRTC2 AKAP13 LFNG TNFRSF10A DOCK5 PAMR1 DDAH1 EFEMP2 CXCL8 SETD9 SORBS3 ITGA3 SLC9D1 ZBTB8A IL6 NR3C1 HSPA1A MYO5A HEBP2 PLEKHM1 ADAMTS15 TGFBR3 KCNAB1 RGS20 CD59 NR1D2 OMG NPHP3 GNA13 ZSCAN9 NAGK ARHGAP10 RTKN2 TRIB3 QSOX1 ZER1 SOX8 CPEB4 USP47 ASB1 ZNF430 NCEH1 HMGA2 ZNF600 ADK CRISPLD2 NKX6-3 SOX9 FOXD1 DTX3L AGPS FAM24B CLIP4 ANK2 CDK18 RASEF FLOT1 GAB1 ACTC1 GPR68 MCF2L LMO2 RPS6KA5 ADCY6 ACSL1 GPNMB CTTN HEATR5A DCBLD1 SASH1 FST RIPK2 DNAJC21 ITGA5 IGDCC4 ROGDI IQGAP2 CRABP1 EHD3 TSPAN5 CD24 SLITRK3 DAPK3 EIF2AK3 ZNF436 BCAR3 TGFB1I1 CEP57 PKN3 CD274 KIF5C JADE2 WTIP GSK3B FGF2 PON2 DDX5 IGFBP6 FZR1 KLHL5 B3GNT2 RPS11 CEP70 TTLL11 TNFAIP1 CXCL12 HIVEP2 EMILIN1 TSPAN3 PXK ATOSB RSPO2 HTR3A ABR GAREM1 CHST14 TBC1D2 PCYT1A POPDC3 CASP1 MBNL2 F2RL2 EHD2 KAZN ANKRD13A TRIM14 GRINA RAB27A KCTD12 CNTNAP1 ADGRG1 SAT1 TBC1D1 EMID1 SH3BP5 CCDC149 NRIP3 MGLL EDN1 ZNF217 LATS2 PRR16 CCL2 ABHD18 MRGPRF LRRC58 DBNDD1 COL13A1 TSPAN12 SMOX CTHRC1 OSMR PLAU ASB16 PLA2G15 LDLRAP1 LMF2 CSTB FERMT2 UBE2E2 SMU1 NUDT6 LTBR GALNT2 BAG1 STX1A RAP2B NADSYN1 TRIM21 INHBA PLSCR4 ARHGAP44 B4GALT4 RASGRF2 GEM FRZB CMTM7 SLC22A17 TLCD1 APOLD1 DCAF10 ABCC5 DOCK7 HPS1 PSD3 AP1S1 TLCD3A PPP1R21 EFEMP1 CYBRD1 TAGLN STS SLC35E4 ITPR1 TRABD KLHL36 MEAK7 AHR BLTP1 SIPA1 PXDC1 MAP6D1 GJC1 TTC7A PIK3C3 COL6A1 ARL4A BMP2K MLPH IFI6 PODXL SAMD4A GULP1 SULF2 FIBIN ANO10 VCAN IL7R PXYLP1 LAMB1 PRRG4 STXBP3 UGCG MYL6 CPA4 PIP4K2A HERC4 CCN1 EPHA4 SNX7 RECQL RASSF8 LTBP1 PLXNA2 SQOR NAV1 SNX12 HECW2 PEAR1 MINDY3 MAGT1 RAPGEF5 P3H2 SANBR BLTP3B CDK6 BIRC2 DST STAB1 ELL2 JMJD6 FAM13B CHPF2 ATL1
Column: NIHMS549931-supplement-2.xlsx-EF_downreg_genes_in_A673-Gene_Symbol

Paper: PMC3899696 (part 2 of 2)
